Paper: PMC4488662
Gene lists read by software from the paper's tables and supplementary files (Rummagene). Names were converted to human gene symbols, whatever the organism studied; row order is not kept.

Column: genes-06-00216.nxml--Gene_and_Chromosome
Genes (19): ALAS2, AR, COL1A1, COL1A2, CREBBP, DKC1, DMD, F8, HPRT1, IDS, L1CAM, NF2, OCRL, PHEX, PKD1, PSEN1, RB1, SOX2, SRY
